Paper: PMC11665854
Source: Rummagene, which extracts columns of genes from supplementary tables. Genes are given as human symbols even where the study used another organism, and not in the table's order.

Column: pnas.2413195121.sapp.pdf-0-SEMG1
Genes (12): WFDC3, SPINT3, SLPI, WFDC8, SPINT4, WFDC2, WFDC13, SEMG2, WFDC6, EPPIN, WFDC11, WFDC9

Column: pnas.2413195121.sapp.pdf-1-WFDC8
Genes (6): WFDC9, WFDC13, WFDC3, GAPDH, WFDC11, SPINT4
